Source: Rummagene, which extracts columns of genes from supplementary tables. Genes are given as human symbols even where the study used another organism, and not in the table's order.

Genes (15): MAP4K4 PRKX FGR FLT4 EGFR MUSK PRKCA PRKG1 TNK2 MAPK14 CDK1 PIK3CB RPS6KA4 ROCK1 MAPKAPK3
Column: v1.xml-Table_1-Kinase_Group

Genes (11): ROCK2 MAPK11 TNIK FYN PIK3CD PRKG2 PRKCB CDK2 RPS6KA5 ERBB2 MAPKAPK2
Column: v1.xml-Table_1-Unnamed_3

Genes (7): CDK3 ERBB4 PRKCG MINK1 SRC RPS6KA2 MAPK13
Column: v1.xml-Table_1-Unnamed_4

Genes (15): PLK1 STK3 EGFR RET AKT1 BRSK2 FLT1 GSK3A DYRK1A CDK1 ROS1 FGR EPHA2 ABL1 PRKX
Column: v1.xml-Table_2-Kinase_Group

Genes (11): STK4 AKT2 BRSK1 ABL2 GSK3B DYRK1B FYN CDK2 KDR ERBB2 EPHA3
Column: v1.xml-Table_2-Unnamed_3

Genes (5): SRC AKT3 EPHA4 ERBB4 CDK3
Column: v1.xml-Table_2-Unnamed_4

Paper: PMC4899818
